Paper: PMC9729304 (part 9 of 25)
Gene lists read by software from the paper's tables and supplementary files (Rummagene). Names were converted to human gene symbols, whatever the organism studied; row order is not kept.

Column: 41467_2022_35043_MOESM8_ESM.xlsx-SD_Control_cluster7-gene
Caption: cell expressing G2/M cell cycle phase markers (G2/Mhigh) or progenitor-like cells expressing alveolar markers (Elf**5**)  Supplementary Dataset 5
Genes (1999): ABCA1, ABCD3, ABCE1, ABHD17B, ABHD5, ABI1, ABL2, ABRACL, ACACB, ACADL, ACER2, ACIN1, ACLY, ACOX1, ACP3, ACSL1, ACSL4, ACSS1, ACTA2, ACTB, ACTG1, ACTG2, ACTN1, ACTN4, ACTR10, ADAM17, ADAMTS1, ADAMTS3, ADAMTS9, ADD3, ADGRA3, ADIPOR1, AEBP1, AFAP1, AFDN, AFF4, AFTPH, AGAP1, AGFG1, AGPAT3, AGPAT4, AGRN, AHCTF1, AHNAK, AHR, AK3, AK6, AKAP11, AKAP13, AKAP9, AKR1A1, AKR1B1, AKR7A2, ALCAM, ALDH1A3, ALDH2, ALDH7A1, ALDOA, ALDOC, ALKBH1, ALPL, AMD1, AMMECR1L, AMPD3, ANAPC11, ANAPC13, ANAPC2, ANGPTL4, ANKHD1, ANKRD11, ANKRD13C, ANKRD17, ANO1, ANO6, ANTXR1, ANXA1, ANXA11, ANXA2, ANXA5, ANXA8, AP3D1, APAF1, APC, APOE, APP, APPL1, APPL2, APRT, AQP1, AQP5, ARAP2, AREG, ARF4, ARFGEF1, ARFGEF2, ARG2, ARGLU1, ARHGAP17, ARHGAP21, ARHGAP28, ARHGAP32, ARHGAP5, ARHGDIA, ARHGEF1, ARHGEF12, ARHGEF2, ARHGEF3, ARHGEF5, ARID1A, ARID2, ARID4B, ARIH2, ARL5B, ARL8B, ARMC8, ARPC5, ARRDC1, ARRDC4, ASCC3, ASH1L, ASXL1, ATAD2B, ATF3, ATF6, ATG2B, ATL2, ATM, ATOX1, ATP10B, ATP13A4, ATP1B3, ATP2B1, ATP2C1, ATP5F1A, ATP5F1B, ATP5F1D, ATP5F1E, ATP5MC1, ATP5MC2, ATP5MF, ATP5MG, ATP5MK, ATP5PD, ATP5PF, ATP5PO, ATP6V0C, ATP6V0E1, ATP6V1A, ATP6V1B1, ATP6V1B2, ATP6V1F, ATP6V1G1, ATP7A, ATP8B1, ATP9B, ATRN, ATXN7L3B, AUP1, AXL, AZIN1, B2M, B3GALNT1, B3GNT2, B4GALT1, BAG3, BAG6, BAIAP2, BAMBI, BAP1, BARX2, BASP1, BAZ1A, BAZ2B, BCAM, BCHE, BCKDK, BCL10, BCL2L1, BCL2L11, BCL2L2, BCL7C, BCO2, BDP1, BGN, BHLHE40, BIRC6, BLCAP, BLOC1S1, BLOC1S6, BLTP3B, BOD1L1, BOK, BPGM, BPTF, BRD4, BRI3, BRK1, BRPF1, BRWD1, BRWD3, BSDC1, BSG, BTG2, BTN1A1, BZW1, BZW2, C1GALT1, C1QBP, C1R, C4B, CAB39, CABCOCO1, CACNA2D1, CACYBP, CADPS2, CALD1, CALML3, CALU, CAMK2N1, CAMK4, CAMSAP3, CANX, CAPN1, CAPN2, CAPZA1, CARD14, CARMIL1, CASP2, CAST, CAV1, CAVIN3, CBFB, CBLB, CCAR1, CCDC107, CCDC120, CCDC141, CCDC88A, CCDC88C, CCN2, CCND1, CCNG1, CCNI, CCNL1, CCNT2, CCT5, CD14, CD164, CD200, CD24, CD2AP, CD302, CD44, CD48, CD59, CD63, CD82, CD9, CDC14A, CDC42, CDC42BPB, CDC42BPG, CDC42EP1, CDC42EP3, CDCP1, CDH1, CDK11B, CDK13, CDK14, CDK16, CDK2AP1, CDKN1A, CDO1, CEACAM1, CEBPB, CEBPG, CEBPZ, CELSR2, CEMIP2, CEP162, CEP170B, CEP290, CEP350, CEP70, CEP83, CEP85L, CERT1, CFAP20, CFL1, CFLAR, CGN, CGNL1, CHD1, CHD2, CHD4, CHD6, CHD7, CHD8, CHD9, CHEK1, CHIC2, CHL1, CHN2, CHST1, CHUK, CHURC1, CIAO2B, CIRBP, CISD1, CITED1, CITED2, CKB, CLCA1, CLDN4, CLINT1, CLIP1, CLK1, CLK3, CLMN, CLOCK, CLTB, CLTC, CLUH, CMTM6, CMTM7, CMTM8, CNIH4, CNKSR1, CNN1, CNN3, CNOT1, CNOT12, CNOT7, CNPY2, COBL, COBLL1, COL14A1, COL16A1, COL17A1, COL18A1, COL2A1, COL4A1, COL4A2, COL4A5, COL5A2, COL7A1, COL9A2, COMMD1, COMMD2, COMMD3, COMT, COTL1, COX4I1, COX5A, COX5B, COX6A1, COX6C, COX7A2, COX7A2L, COX7B, COX7C, COX8A, COXFA4, CP, CPLANE1, CPM, CPNE8, CPSF6, CPSF7, CR1L, CREB5, CREBBP, CREBRF, CRIM1, CRISPLD2, CRYAB, CRYBG2, CRYBG3, CSAD, CSDE1, CSN1S1, CSN3, CSRNP1, CSRP1, CST3, CST6, CTDP1, CTNNA1, CTNNAL1, CTNND1, CTSB, CTSC, CTSD, CTTNBP2NL, CUL1, CUL3, CUTA, CWC15, CX3CL1, CXADR, CXCL1, CXCL12, CXCL14, CXCL16, CXCL2, CYBA, CYC1, CYCS, CYP24A1, CYP51A1, CYRIA, CYTIP, DAAM1, DAB2, DAD1, DAPK1, DCAF1, DCAF6, DCLK1, DCTN3, DDB1, DDHD1, DDI2, DDIT3, DDIT4, DDOST, DDR1, DDT, DDX17, DDX21, DDX3X, DENND2C, DENND3, DENND4A, DENND6A, DGKI, DHX15, DHX36, DIAPH1, DICER1, DIDO1, DIP2B, DKC1, DKK3, DLG1, DLK2, DLL1, DMD, DMXL1, DNAJA1, DNAJB1, DNAJC13, DNAJC21, DNAJC8, DNMBP, DNTTIP2, DOCK3, DOCK7, DOCK8, DOCK9, DOT1L, DPEP1, DPH3, DPM3, DPP7, DPYD, DSC3, DSG2, DSP, DST, DSTN, DTD1, DUOX1, DUOXA1, DUSP1, DUSP16, DUSP6, DUSP7, DUT, DVL1, DYNC1H1, DYNLL1, DYNLT1, DYRK1A, ECH1, ECPAS, EDF1, EEA1, EEF1B2, EEF1D, EEF1G, EEF2, EEPD1, EFHD2, EFNB2, EFR3A, EGR1, EGR2, EHD4, EHF, EID1, EIF1, EIF2S3, EIF3A, EIF3F, EIF3G, EIF3J, EIF3K, EIF3M, EIF4A2, EIF4B, EIF4EBP1, EIF4G1, EIF4G2, EIF4G3, EIF4H, EIF5A, EIF6, ELF1, ELF3, ELK4, ELL, ELL2, ELMO3, ELOA, ELOB, ELOC, EMC6, EMC7, EMP1, ENAH, ENC1, ENG, ENO1, ENPP3, EP400, EPAS1, EPB41L2, EPB41L4A, EPHA2, EPN2, EPS15, EPS8L2, ERAP1, ERBB2, ERBB3, ERBIN, ERC1, ERCC6L2, ERH, ERMP1, ERP29, ERP44, ERRFI1, ESRP1, ETFB, ETHE1, ETS2, ETV4, ETV5, EVA1B, EXOC2, EXPH5, F2RL1, FADS1, FAM13B, FAM168A, FAM177A1, FAM193A, FAM20B, FAM20C, FAM219B, FAM89B, FARP1, FASN, FAU, FBLN2, FBXL22, FBXL3, FBXL5, FBXO11, FBXO3, FBXO30, FBXO32, FBXO6, FBXW11, FBXW7, FCGRT, FDPS, FERMT1, FERMT2, FGD6, FGF1, FGFR1, FGFR1OP2, FGFR2, FGFRL1, FHOD3, FIS1, FKBP1A, FKBP2, FKBP4, FLNA, FLNB, FLT1, FMOD, FNBP4, FOS, FOSB, FRK, FRMD8, FST, FSTL1, FTH1, FUBP3, FUCA1, FXR1, FZD6, G3BP1, G3BP2, GABARAP, GABARAPL1, GADD45A, GADD45B, GADD45G, GADD45GIP1, GAK, GALNT2, GALNT3, GANAB, GAPDH, GAS1, GATD3, GCC2, GDF15, GDI1, GDPD5, GEM, GFRA3, GGNBP2, GJA1, GJB2, GK, GLO1, GLRX5, GLUL, GMNN, GNE, GNG10, GNG13, GNG5, GNL2, GOLGA4, GOLGB1, GOLIM4, GOLM2, GOLPH3, GPAT4, GPATCH8, GPBP1L1, GPC4, GPHN, GPM6B, GPSM3, GPX1, GPX4, GRAMD4, GRHL2, GRPEL1, GRPEL2, GSN, GSS, GSTA4, GSTO1, GSTP1, GTF2A2, GTF2F2, GTF2H5, GTF2I, H2AX, H2AZ2, H3-3A, H3-3B, H3-5, HAS2, HBEGF, HBP1, HDAC4, HDAC5, HDGFL3, HDLBP, HECA, HECTD1, HECTD4, HELZ, HERC1, HERC3, HERC6, HERPUD1, HEXIM1, HGS, HIBADH, HIF1A, HIGD2A, HIKESHI, HINT1, HINT2, HIP1, HIPK1, HIPK2, HIVEP2, HIVEP3, HK1, HK2, HMGCS1, HMGN2, HMOX1, HNRNPA1, HNRNPH1, HNRNPU, HOOK1, HOPX, HP1BP3, HRAS, HS6ST1, HSD17B10, HSDL2, HSP90AA1, HSPA14, HSPA1B, HSPA2, HSPA4L, HSPA5, HSPA8, HSPB1, HSPE1, HSPH1, HTRA1, HUWE1, HYOU1, IAH1, ICAM1, ID2, ID3, ID4, IDH2, IDI1, IER3, IER5, IER5L, IFI27, IFI30, IFI44, IFITM1, IFITM2, IFITM3, IFNGR1, IFRD1, IGF2R, IGFBP2, IGFBP5, IGFBP7, IGSF3, IKBKB, IL17B, IL18, IMPACT, ING2, INHBB, INO80, INSR, INTS6, IPO5, IPO7, IQGAP1, IRAG1, IRAK2, IREB2, IRF1, IRF6, ISCA1, IST1, ISYNA1, ITGA1, ITGA8, ITGB1, ITGB6, ITPKC, ITPR1, ITPR2, ITPRID2, ITSN2, IVNS1ABP, IWS1, JAG1, JAG2, JAK2, JAM3, JARID2, JMJD1C, JPT1, JUN, JUNB, JUP, KAT6A, KCNH1, KCNK1, KCNK5, KDM1A, KDM2A, KDM3A, KDM3B, KDM5A, KDM5B, KDM6A, KDM6B, KHDC4, KIAA1217, KIDINS220, KIF13B, KIF16B, KIF1B, KIF1C, KIF21A, KIRREL1, KIT, KITLG, KLF11, KLF4, KLF5, KLF6, KLF9, KLHL24, KLHL25, KLHL29, KMT2E, KMT5B, KPNA1, KPNB1, KRAS, KRT14, KRT15, KRT17, KRT5, KRT8, KRTCAP2, KTN1, LAD1, LALBA, LAMA1, LAMA4, LAMA5, LAMB1, LAMB2, LAMB3, LAMC1, LAMC2, LAMTOR1, LAMTOR4, LAMTOR5, LAPTM4A, LARP4B, LATS1, LBP, LCN2, LDHA, LDLR, LDLRAD3, LEFTY1, LENG8, LGALS7, LHFPL6, LIF, LIFR, LIPA, LIPE, LMO1, LMO7, LMOD1, LMTK2, LPAR6, LPGAT1, LPIN1, LPIN2, LPL, LRATD1, LRBA, LRCH1, LRP1, LRP6, LRRC1, LRRC8C, LRRFIP1, LSR, LTBP1, LUC7L3, LUZP1, LY6E, LYN, MACF1, MACO1, MAFB, MAFG, MAFK, MAGED1, MAGI2, MAGI3, MAGOH, MAGT1, MAML1, MAN1A1, MAN1A2, MAN2A1, MAP1B, MAP1LC3A, MAP2, MAP3K20, MAP3K6, MAP3K8, MAP4, MAP4K4, MAP7, MAPK1IP1L, MAPK3, MAPK6, MAPKAPK3, MARK2, MATN2, MATR3, MAU2, MBD3, MBP, MCRIP1, MCRS1, MCTS1, MDH1, MDH2, MDK, MDM2, ME1, MED1, MED13, MED13L, MED14, MED23, MEF2A, MEMO1, MERTK, MESD, MET, METTL9, MEX3C, MFGE8, MFN1, MFSD6, MGLL, MGST2, MGST3, MIA, MICOS10, MICOS13, MID2, MKNK2, MLLT1, MLLT6, MLXIP, MME, MMP2, MOB1A, MORC3, MORF4L2, MOSPD2, MPC1, MPHOSPH10, MPRIP, MPZL3, MRFAP1, MRPL17, MRPL23, MRPL27, MRPL52, MRPL54, MRPL57, MRPS12, MRPS21, MRPS23, MRPS28, MRPS34, MRPS6, MSRB1, MSRB3, MT-ATP6, MT-CO1, MT-CO2, MT-CO3, MT-CYB, MT-ND1, MT-ND2, MT-ND3, MT-ND4, MT2A, MTA1, MTMR10, MTMR3, MTSS1, MTUS1, MUC1, MUC15, MUSTN1, MVB12B, MYB, MYBBP1A, MYC, MYCBP2, MYH11, MYH14, MYL12A, MYL6, MYL9, MYLK, MYO10, MYO18A, MYO1B, MYO5B, MYO5C, MYO6, MYO9A, MYO9B, MYOF, N4BP1, N4BP2, N4BP2L2, NAA15, NAA30, NAA38, NAB1, NABP1, NABP2, NACA, NADK, NAMPT, NAV1, NBL1, NCKAP1, NCOA1, NCOA6, NCOR1, NDRG1, NDUFA11, NDUFA12, NDUFA13, NDUFA2, NDUFA3, NDUFA5, NDUFA6, NDUFA7, NDUFA8, NDUFAB1, NDUFB10, NDUFB11, NDUFB2, NDUFB4, NDUFB5, NDUFB6, NDUFB8, NDUFB9, NDUFC1, NDUFS4, NDUFS7, NDUFS8, NDUFV2, NDUFV3, NEBL, NECTIN2, NECTIN4, NEDD4, NEDD8, NEDD9, NENF, NET1, NEXN, NF1, NFAT5, NFE2L1, NFIB, NFIL3, NFKB1, NFKB2, NFKBIA, NFKBIZ, NGEF, NHS, NHSL1, NIBAN1, NIBAN2, NIPBL, NIT2, NKAPD1, NKTR, NMD3, NME2, NNAT, NOCT, NOP53, NOP56, NOTCH1, NOTCH2, NPAS2, NPDC1, NPEPPS, NPTN, NPTXR, NR1D2, NR4A1, NR4A2, NRG1, NRIP1, NRP1, NSD1, NSD2, NT5E, NTAN1, NTN1, NTRK3, NUCLEOLIN, NUDT21, NUDT4, NUMA1, NUP153, NUP98, NUS1, NXF1, OAZ1, OCLN, ODC1, OGA, OGFRL1, OGT, OLAH, OST4, OSTC, OTUD5, OTUD7B, OVOL1, OXR1, OXSR1, P2RY2, P4HA1, PABPC1, PABPC4, PABPN1, PALM2AKAP2, PALS1, PANK3, PAPSS1, PAQR6, PARD3, PARD3B, PARD6B, PARD6G, PARK7, PARP9, PATJ, PAWR, PAXBP1, PBRM1, PBX3, PCF11, PCLO, PCMTD2, PCNX1, PCP4, PDCD11, PDCD4, PDCD6IP, PDE4B, PDGFA, PDHA1, PDK4, PDLIM3, PDLIM4, PDLIM5, PDLIM7, PDPN, PDS5A, PDZK1IP1, PDZRN3, PEAK1, PEBP1, PEG3, PERP, PEX11A, PFDN4, PFDN5, PFKP, PFN1, PGAM1, PGF, PGK1, PGLS, PGM2, PGP, PGRMC1, PHB1, PHF2, PHF3, PHIP, PHLDA3, PHLPP1, PHPT1, PIAS1, PICALM, PIEZO1, PIGP, PIK3C2A, PIK3CA, PIK3CB, PIK3R1, PITPNM3, PKIB, PKN2, PKP4, PLAAT3, PLAT, PLAUR, PLBD2, PLCB4, PLCE1, PLCG1, PLEC, PLEKHA4, PLEKHS1, PLET1, PLIN2, PLK2, PLK3, PLOD1, PLPP3, PLPPR4, PLS3, PLSCR1, PLXNB2, PMEPA1, PMP22, PNISR, PNKD, PNN, PNPLA7, PNPLA8, PNRC2, PODXL, POF1B, POGLUT1, POGZ, POLDIP3, POLR3E, POMT1, PPARD, PPFIA1, PPFIBP1, PPIA, PPIAL4D, PPIB, PPIC, PPIF, PPL, PPM1L, PPP1CB, PPP1R12A, PPP1R14A, PPP1R14B, PPP1R15B, PPP1R9A, PPP2CB, PPP2R1A, PPP2R1B, PPP2R2A, PPP2R2D, PPP2R3A, PPP2R5A, PPP3CA, PPP3R1, PPP4R3A, PPP4R3B, PPP6R3, PPRC1, PRDX1, PRDX2, PRDX4, PRDX5, PRDX6, PREX2, PRICKLE2, PRKAG1, PRKAR1A, PRKAR2B, PRKCD, PRKDC, PRLR, PRMT1, PRNP, PROS1, PRP4K, PRPF18, PRPF39, PRPF40A, PRPF8, PRR27, PRR7, PRRC2A, PRRC2B, PRRG4, PRSS8, PSAP, PSD3, PSMA2, PSMA3, PSMA4, PSMA5, PSMA6, PSMA7, PSMB1, PSMB2, PSMB4, PSMB5, PSMB6, PSMB9, PSMD6, PSMD8, PSME1, PSME2, PSME4, PSMG4, PSPC1, PTBP1, PTBP3, PTGES3, PTMA, PTMS, PTN, PTP4A1, PTP4A2, PTPN12, PTPN13, PTPN18, PTPN21, PTPN4, PTPRF, PTPRK, PTPRZ1, PTTG1IP, PUM1, PUM2, PVR, PXN, PYCARD, QSOX1, R3HDM2, RAB11FIP1, RAB20, RAB24, RAB25, RAB33B, RAB3GAP2, RAB5IF, RAB7A, RAB7B, RABGAP1, RACK1, RAD18, RAD21, RALBP1, RALGAPA1, RALGDS, RAN, RANBP1, RANBP2, RAP1GAP, RAP2C, RAPGEF5, RAPGEF6, RASA1, RASA2, RASAL2, RASEF, RASGRP3, RASL11A, RASSF1, RASSF3, RASSF4, RASSF8, RB1, RB1CC1, RBM12, RBM26, RBM3, RBM39, RBM47, RBM8A, RBMS1, RBP1, RBPMS, RC3H2, RCAN1, RCN2, RDH10, RDX, RELCH, RELL1, RELN, RER1, RESF1, RETSAT, REXO1, RFLNB, RHBDF2, RHEB, RHOB, RHOG, RHOQ, RHOV, RHPN2, RICTOR, RIF1, RIMS2, RIN2, RIPK1, RLF, RNASET2, RND1, RND3, RNF103, RNF144B, RNF145, RNF19A, RNF213, RNF39, RNF44, RNF7, ROBO2, ROCK1, ROCK2, ROMO1, ROR1, RPH3AL, RPL10, RPL10A, RPL11, RPL12, RPL13, RPL13A, RPL14, RPL15, RPL17, RPL18, RPL18A, RPL19, RPL22L1, RPL23, RPL23A, RPL24, RPL26, RPL27, RPL27A, RPL28, RPL29, RPL3, RPL30, RPL31, RPL32, RPL34, RPL35, RPL36, RPL36A, RPL36AL, RPL37A, RPL39, RPL4, RPL41, RPL5, RPL6, RPL7, RPL9, RPLP0, RPLP1, RPN1, RPS10, RPS11, RPS12, RPS15, RPS15A, RPS16, RPS17, RPS18, RPS2, RPS20, RPS21, RPS23, RPS24, RPS25, RPS27, RPS27A, RPS27L, RPS28, RPS29, RPS3, RPS3A, RPS4X, RPS5, RPS6KA1, RPS6KA3, RPS6KA5, RPS6KB1, RPS7, RPS8, RPSA, RRAS, RRBP1, RSRC2, RSRP1, RTN1, RTN3, RTRAF, RUFY3, RYBP, S100A16, S100A6, SACK1H, SAMD4A, SAMD4B, SAP18, SASH1, SAT1, SBNO1, SBNO2, SCAF11, SCAMP2, SCAND1, SCAPER, SCARB1, SCD5, SCG5, SCNN1B, SCNN1G, SDC1, SDC2, SDC3, SDCBP, SDF2, SDHB, SEC11A, SEC23B, SEC24C, SEC61A1, SEC61B, SEC61G, SECISBP2L, SELENOF, SELENOH, SELENOK, SEM1, SEMA3C, SEMA4D, SEMA5A, SEMA6D, SENP6, SERF2, SERINC3, SERINC5, SERPINB9, SERPINE1, SERPINH1, SERTAD1, SERTAD4, SESN2, SESN3, SESTD1, SETD2, SEZ6, SF3A1, SF3B1, SF3B3, SF3B5, SFPQ, SFR1, SFRP1, SFSWAP, SFT2D2, SGK1, SGMS1, SH2D4A, SH3BP2, SH3BP4, SH3GLB1, SHANK2, SHC1, SHROOM3, SIAH1, SIDT2, SIK1, SIN3B, SIPA1L2, SIRPA, SKIC3, SKIL, SKP1, SLBP, SLC11A2, SLC12A2, SLC14A1, SLC16A1, SLC1A1, SLC20A1, SLC25A3, SLC25A4, SLC25A5, SLC30A4, SLC34A2, SLC35E4, SLC39A14, SLC3A2, SLC44A1, SLC45A3, SLC49A4, SLC4A4, SLC5A8, SLC66A2, SLC6A8, SLC7A11, SLC7A5, SLF2, SLIT3, SLK, SLMAP, SLTM, SMAD1, SMAD3, SMAD4, SMAP1, SMARCA1, SMARCA5, SMARCC2, SMC1A, SMC3, SMIM14, SMIM3, SMOX, SMS, SMTN, SMURF1, SMURF2, SNF8, SNRNP70, SNRPB2, SNRPD2, SNRPE, SNX27, SNX4, SOCS3, SOCS6, SON, SORBS1, SORBS2, SORT1, SOS2, SOWAHC, SOX9, SP1, SPAG9, SPARC, SPATA13, SPCS1, SPCS2, SPECC1L, SPHK1, SPINT1, SPIRE1, SPPL3, SPRED1, SPRY1, SPTAN1, SPTBN1, SPTBN4, SQLE, SREBF2, SREK1, SRP14, SRRM1, SRRM2, SRSF11, SRSF2, SRSF6, SS18L2, SSR2, SSR3, SSR4, SSRP1, ST14, ST3GAL4, STAC2, STAG1, STAG2, STAT1, STAT3, STAT5A, STAU1, STEAP4, STIM1, STK39, STK40, STMN1, STOM, STRBP, STRN3, STX3, STXBP5, SUCO, SULF1, SULF2, SUPT4H1, SUSD6, SVIL, SWI5, SYNM, SYS1, SZRD1, TAB2, TAF1D, TAF3, TAGLN, TAGLN2, TALDO1, TANC1, TANC2, TAOK1, TASOR, TASOR2, TBC1D1, TBC1D23, TBC1D9, TBCA, TBK1, TBL1X, TC2N, TCERG1, TCF20, TCF7L2, TCP11L2, TEC, TECR, TENT4B, TEP1, TET2, TEX261, TF, TFAP2A, TFAP2C, TFRC, TGFB2, TGFB3, TGFBR1, TGFBR3, TGIF1, TGM2, THBS1, THOC2, THRAP3, THRB, TIAL1, TIMM13, TIMM23, TIMP2, TIMP3, TINAGL1, TIPARP, TJP1, TJP2, TKT, TLE4, TLN1, TLN2, TM4SF1, TMA7, TMBIM1, TMBIM4, TMCC3, TMED3, TMEM123, TMEM131, TMEM134, TMEM14C, TMEM150C, TMEM160, TMEM170A, TMEM176A, TMEM176B, TMEM208, TMEM259, TMEM260, TMEM33, TMEM47, TMEM50A, TMEM59, TMEM87B, TMF1, TMPRSS2, TMPRSS4, TMSB10, TMSB4X, TNFAIP1, TNFRSF11A, TNK2, TNPO1, TNPO2, TNRC6B, TNS3, TOB2, TOGARAM1, TOLLIP, TOMM20, TOMM22, TOMM7, TP53, TP53BP2, TP63, TPBG, TPM1, TPM2, TPP1, TPP2, TPR, TPT1, TRA2B, TRAFD1, TRAM1, TRAPPC2L, TRAPPC8, TRIB1, TRIL, TRIM2, TRIM33, TRIO, TRIOBP, TRIP11, TRIP12, TRMT112, TRPC3, TRPM7, TRPS1, TSC22D1, TSC22D2, TSC22D3, TSPAN2, TSPAN3, TSPAN6, TSPAN7, TSPO, TSR1, TTC14, TTC3, TTC7A, TTYH3, TUBA1A, TUBA4A, TUBB6, TUG1, TUSC3, TUT7, TWF1, TXN, TXNDC17, TXNIP, TXNL4A, TXNRD1, TYRO3, U2SURP, UACA, UBA52, UBASH3B, UBE2E3, UBE2M, UBE2S, UBE2Z, UBE4A, UBE4B, UBL3, UBQLN4, UBR4, UBR5, UFC1, UFM1, UGCG, UGDH, UGT1A1, ULK1, UPF2, UPK1B, UQCR10, UQCR11, UQCRC1, UQCRFS1, UQCRH, UQCRQ, USE1, USO1, USP10, USP16, USP24, USP32, USP34, USP43, USP46, USP53, USP54, USP6NL, USP7, USP9X, UTP20, UTRN, VASN, VAV3, VCAN, VCL, VCP, VCPIP1, VDAC1, VDAC2, VDR, VGLL4, VIM, VKORC1, VMP1, VPS13A, VPS13C, VPS13D, VPS29, VPS4B, VPS54, VTCN1, WAPL, WASHC3, WASHC4, WDFY2, WDR1, WDR26, WDR48, WDR5, WDR83OS, WFDC2, WLS, WNK1, WNK2, WNT4, WNT5B, WSB1, WWC1, XDH, XK, XPO6, XRN1, YAF2, YBX1, YEATS2, YLPM1, YPEL5, YTHDC1, YWHAQ, ZBED5, ZBTB10, ZBTB17, ZBTB21, ZBTB34, ZBTB7A, ZC3H11A, ZC3H12A, ZC3H12C, ZC3H13, ZC3H15, ZC3H18, ZC3H7A, ZC3HAV1, ZCCHC7, ZFAND5, ZFC3H1, ZFHX3, ZFP36, ZFP36L1, ZFP36L2, ZFR, ZMIZ1, ZMYM4, ZMYM5, ZMYND11, ZMYND8, ZNF106, ZNRF2, ZSWIM4, ZYX, ZZZ3

Column: 41467_2022_35043_MOESM8_ESM.xlsx-SD_Control_cluster8-gene
Caption: cell expressing G2/M cell cycle phase markers (G2/Mhigh) or progenitor-like cells expressing alveolar markers (Elf**5**)  Supplementary Dataset 5
Genes (1722): ABHD14B, ABHD17B, ABHD4, ABHD8, ABI1, ACAA2, ACACB, ACADL, ACAP2, ACKR3, ACLY, ACP3, ACP6, ACSL1, ACSL3, ACSL4, ACTA1, ACTA2, ACTB, ACTG2, ACTR2, ACTR6, ACVR2A, ADAMTS18, ADAMTS9, ADD3, ADGRA3, ADGRG1, ADGRL2, ADIPOR1, AEBP1, AFAP1, AFAP1L2, AFDN, AFF4, AFTPH, AGFG1, AGPAT3, AGPAT4, AGRN, AHNAK, AIG1, AJUBA, AK3, AKAP9, AKR1A1, AKR1B1, ALCAM, ALDH2, ALDH3A2, ALDOA, ALDOC, ALPL, ALYREF, ANKRD22, ANKRD50, ANO1, ANO3, ANO6, ANTXR1, ANXA1, ANXA11, ANXA2, ANXA4, ANXA5, ANXA6, ANXA8, APOE, APP, APPL2, APRT, AQP5, AR, AREG, ARF3, ARF4, ARF6, ARFGAP2, ARFGAP3, ARFGEF1, ARG1, ARG2, ARHGAP20, ARHGAP42, ARHGAP8, ARHGDIA, ARHGEF25, ARHGEF3, ARHGEF5, ARID5A, ARIH1, ARL13B, ARL6IP5, ARL6IP6, ARPC1A, ARPC1B, ARRDC1, ARRDC4, ART4, ASAP1, ASB8, ASH1L, ASPH, ASXL1, ATE1, ATF3, ATF6, ATL2, ATP1A2, ATP1B3, ATP2A2, ATP2B1, ATP2B4, ATP2C2, ATP5F1A, ATP5F1B, ATP5F1E, ATP5MC1, ATP5MC3, ATP5ME, ATP5MF, ATP5MG, ATP5PD, ATP5PF, ATP5PO, ATP6AP2, ATP6V0C, ATP6V1B1, ATP6V1B2, ATP8B1, ATRN, ATXN1, ATXN7L3B, AXL, AZIN1, B2M, B3GALNT1, B3GNT2, B4GALT1, BACE2, BAG1, BAG4, BAIAP2, BAMBI, BARX2, BASP1, BAZ1A, BCAM, BCAP29, BCHE, BCKDHB, BCKDK, BCL10, BCL3, BCO2, BGN, BHLHE40, BICDL2, BIRC3, BLOC1S6, BLTP3B, BMP7, BNIP3, BNIP3L, BOC, BOD1L1, BOLA3, BRI3, BRMS1, BRPF1, BSPRY, BTAF1, BTBD10, BTBD6, BTG2, BTN1A1, BZW1, C1GALT1, C1R, C4B, CABCOCO1, CACNA2D1, CADPS2, CALD1, CALM2, CALU, CAMK2G, CAMK2N1, CAMK4, CAP1, CAPG, CAPN6, CAPZA2, CAPZB, CARHSP1, CAV1, CAVIN1, CAVIN3, CBFB, CBLC, CBX6, CCDC107, CCDC120, CCDC50, CCDC88A, CCDC88C, CCDC90B, CCN2, CCND2, CCNH, CCSER2, CD14, CD164, CD24, CD2AP, CD302, CD320, CD47, CD48, CD59, CD63, CD81, CD82, CD9, CDC42EP1, CDC42EP3, CDC50B, CDCA7L, CDCP1, CDH1, CDH3, CDK14, CDKN1A, CDKN1B, CDKN1C, CDO1, CDR2, CDV3, CEACAM1, CEBPA, CEBPB, CEBPD, CEMIP2, CEP164, CEP70, CEP85L, CERK, CERT1, CFAP97, CFH, CFI, CFL1, CGN, CGNL1, CH25H, CHD1, CHD2, CHI3L1, CHIC2, CHKA, CHL1, CHMP4C, CHMP5, CHRAC1, CHST1, CHSY1, CIAO2B, CIB2, CIBAR1, CIRBP, CISD1, CITED1, CKB, CLCA1, CLCN3, CLDN3, CLDN4, CLDN7, CLIC1, CLINT1, CLTA, CLU, CMTM5, CMTM7, CMTM8, CNKSR1, CNN1, CNOT12, COBL, COBLL1, COL14A1, COL16A1, COL17A1, COL18A1, COL2A1, COL4A1, COL4A2, COL4A5, COL5A2, COL7A1, COL9A2, COMT, COPB1, COPS9, COQ10B, COX4I1, COX5A, COX5B, COX6A1, COX6B1, COX6C, COX7A2, COX7B, COX7C, COX8A, COXFA4, CP, CPM, CPNE8, CPSF6, CR1L, CRABP2, CRB3, CREB5, CRIP2, CRISPLD2, CROT, CSAD, CSDE1, CSN1S1, CSN3, CSNK2A1, CSRNP1, CSRP1, CST6, CSTB, CTBP2, CTCF, CTDP1, CTDSPL, CTNNAL1, CTNND2, CTSB, CTSC, CTSD, CTSH, CTSL, CTTNBP2NL, CX3CL1, CXADR, CXCL1, CXCL12, CXCL16, CXCL2, CXCR4, CXXC5, CYB561, CYC1, CYP51A1, DAAM1, DAB2, DACH1, DACT3, DAG1, DAPK1, DBNL, DCLK1, DDIT4, DDT, DDX3X, DDX5, DEK, DENND2B, DENND2C, DENND3, DENND4A, DEPTOR, DERA, DGKI, DGKZ, DHRS7, DHX36, DIABLO, DIAPH1, DIDO1, DIPK2A, DKK3, DLG1, DLK2, DLL1, DMD, DNAJA1, DNAJB1, DNAJB9, DNAJC10, DNAJC15, DNAJC21, DNAJC8, DNM1L, DNMBP, DNTTIP2, DOCK3, DOCK8, DOCK9, DOT1L, DPEP1, DPYSL3, DSC3, DST, DSTN, DUOX1, DUOXA1, DUSP1, DUSP16, DUSP22, DUSP8, DUT, DYNC1H1, DYNC1I2, DYNLL1, DYNLRB2, DZIP1, EAPP, ECH1, ECI1, EDF1, EDNRA, EEF1D, EEF1G, EEPD1, EFEMP2, EFHD2, EFNA1, EFNB1, EGFL6, EGR1, EGR2, EHBP1, EHD4, EHF, EID1, EIF1, EIF2S2, EIF3A, EIF3C, EIF3J, EIF4A1, EIF4A2, EIF4E, EIF4ENIF1, EIF4G1, EIF4G3, EIF4H, EIF6, ELF1, ELF3, ELF5, ELL, ELL2, ELOB, ELOC, ELOVL1, EMC3, EMD, EMP1, ENAH, ENC1, ENO1, ENOX1, ENPP3, EPAS1, EPB41L2, EPB41L5, EPCAM, EPHA2, EPRS1, EPS15, EPS8L2, ERBB3, ERBIN, ERMP1, ERRFI1, ESRP1, ETF1, ETHE1, ETS2, ETV4, ETV5, EVL, EZR, F11R, F2RL1, F3, FABP5, FADS1, FAM114A1, FAM13C, FAM162A, FAM177A1, FAM184A, FAM193A, FAM20C, FASN, FAT1, FBLIM1, FBLN2, FBXL22, FBXO30, FBXO32, FBXO34, FDPS, FEM1C, FERMT1, FERMT2, FEZ1, FGF1, FGFR2, FGFRL1, FHOD3, FIP1L1, FJX1, FKBP1A, FKBP7, FKBP9, FLNA, FLNB, FLT1, FMC1, FMOD, FNBP4, FOS, FOSL1, FOXN3, FOXO1, FOXP1, FRA10AC1, FRK, FRMD6, FRMD8, FRYL, FST, FSTL1, FTH1, FURIN, FZD2, FZD7, GABARAP, GABARAPL1, GABARAPL2, GADD45B, GALNT18, GALNT3, GALNT7, GAPDH, GAS1, GAS6, GASK1B, GCNT1, GDA, GDPD5, GFRA3, GGH, GGNBP2, GHR, GJB2, GK, GKAP1, GLO1, GLRX5, GLUL, GMNN, GNA12, GNE, GNG10, GNG13, GNL2, GNL3, GOLGA4, GOLIM4, GOLM2, GOLPH3, GP2, GPC4, GPCPD1, GPM6B, GPSM3, GPX7, GPX8, GRB2, GRINA, GRPEL2, GSS, GSTA4, GSTP1, GTF2A1, GTF2I, H1-2, H2AX, H2AZ2, H3-3B, H4C2, HACD1, HBEGF, HDAC2, HDGFL2, HDGFL3, HDLBP, HECTD1, HERC6, HES1, HEXA, HEXIM1, HGF, HIBADH, HIF1A, HINT1, HIRIP3, HIVEP2, HIVEP3, HK1, HMGB2, HMGCR, HMGN2, HMGXB4, HMOX1, HNRNPAB, HNRNPDL, HNRNPF, HNRNPR, HOOK1, HOPX, HP1BP3, HRAS, HSDL2, HSP90AA1, HSP90AB1, HSPA14, HSPA1B, HSPA2, HSPA4, HSPA4L, HSPA5, HSPA8, HSPB1, HSPB8, HTRA1, HTT, HUWE1, ICA1, ID2, ID3, ID4, IDH1, IDH2, IDH3A, IER3, IER5, IER5L, IFI30, IFITM1, IFNAR1, IFNGR1, IFNGR2, IFRD1, IFT20, IGFBP2, IGFBP4, IGFBP5, IGFBP7, IGSF3, IGSF8, IL17B, IL18, IL33, IL4R, ILK, IMPA1, IMPDH2, ING1, ING2, INHBB, INKA1, INO80, INSIG1, INTS3, IPO5, IPO7, IQGAP1, IQGAP2, IRAG1, IRF1, IRF2BP1, IRF2BPL, IRF6, IRX1, IRX3, IRX4, ISCU, ISG20, IST1, ISYNA1, ITFG1, ITGA1, ITGA6, ITGA8, ITGB1, ITGB6, ITM2B, ITM2C, ITPKC, ITPR1, ITPR2, ITPRID2, IVNS1ABP, JAG1, JAG2, JAK1, JAK2, JAM2, JAM3, JDP2, JMJD1C, JMY, JOSD2, JUN, JUNB, JUND, JUP, KANK1, KCMF1, KCNH1, KCNIP4, KCNK1, KCNK5, KCTD15, KDELR3, KDM1A, KGD4, KHDC4, KIF13A, KIF13B, KIRREL1, KIT, KITLG, KLC3, KLF13, KLF3, KLF5, KLF6, KLF7, KLF9, KLHDC8B, KLHL23, KLHL29, KLHL9, KMT2A, KMT5B, KPNA1, KRAS, KRCC1, KRT14, KRT15, KRT17, KRT18, KRT19, KRT23, KRT5, KRT7, KRT8, KTN1, L3MBTL3, LAD1, LALBA, LAMA1, LAMA4, LAMB1, LAMB3, LAMC1, LAMP1, LAMTOR3, LAPTM4B, LBP, LCMT1, LCN2, LDHA, LDHB, LDLR, LEFTY1, LENG8, LGALS3, LGALS7, LGALS9, LGMN, LHFPL6, LIFR, LIMS2, LIPA, LIPE, LITAF, LIX1L, LMBRD2, LMNA, LMO1, LMO7, LMOD1, LONRF1, LPAR1, LPGAT1, LPIN2, LPL, LPP, LRBA, LRP1, LRP6, LRRC59, LRRFIP1, LRRN1, LSM7, LSMEM1, LSR, LTBP1, LTBP3, LTBP4, LTC4S, LUC7L3, LUZP1, LYN, LYPD3, MACF1, MACROH2A2, MAEA, MAFF, MAFG, MAFK, MAGED2, MAGI2, MAGI3, MAL2, MAN1A1, MAN2A1, MAN2B1, MANF, MAP1LC3A, MAP3K4, MAP3K6, MAP3K8, MAP4, MAP4K3, MAP7, MAP7D1, MAPK6, MAPKAPK3, MARCKS, MARCKSL1, MAT2A, MAT2B, MATN2, MBD3, MBNL2, MBP, MBTPS1, MDFIC, MDH1, MDH2, MDK, ME1, MED13, MED13L, MED30, MEF2A, MEF2C, MERTK, MET, METAP1, METTL9, MEX3B, MFGE8, MFSD2A, MFSD6, MGARP, MGLL, MGP, MGST1, MGST2, MGST3, MIA, MIA2, MID1IP1, MID2, MIER1, MLKL, MMP2, MOCS2, MORF4L1, MPZL2, MPZL3, MRFAP1, MRPL12, MRPL15, MRPL18, MRPL34, MRPS17, MRPS6, MSANTD4, MSN, MSRB1, MSRB3, MT-ATP8, MT-ND4L, MT-ND5, MT2A, MTFR2, MTHFD1, MTMR10, MTSS1, MUC15, MUSTN1, MVP, MXD4, MXI1, MYC, MYH11, MYH14, MYL6, MYL9, MYLIP, MYLK, MYO10, MYO5B, MYO5C, MYO6, MYOF, N4BP1, N4BP2L2, NAA15, NAA38, NACC2, NAMPT, NARS1, NAT1, NAV2, NCOA1, NDEL1, NDFIP2, NDRG1, NDUFA11, NDUFA13, NDUFA2, NDUFA3, NDUFA5, NDUFA8, NDUFAB1, NDUFB10, NDUFB11, NDUFB2, NDUFB3, NDUFB4, NDUFB5, NDUFB6, NDUFB7, NDUFB8, NDUFB9, NDUFC1, NDUFS2, NDUFS3, NDUFS7, NDUFS8, NDUFV1, NDUFV2, NDUFV3, NECTIN1, NECTIN2, NECTIN4, NEDD4, NENF, NET1, NEXN, NFAT5, NFE2L1, NFIA, NFKB1, NFRKB, NFYB, NGEF, NHERF1, NIBAN1, NIBAN2, NID1, NINJ1, NIPA2, NIPBL, NKAPD1, NKD1, NKTR, NNAT, NOCT, NOP58, NOTCH1, NPAS2, NPC2, NPDC1, NPEPPS, NPTN, NR1I4, NR4A1, NR4A2, NR4A3, NRARP, NREP, NRG2, NRIP1, NRP1, NRP2, NRTN, NSD2, NSMCE4A, NSRP1, NT5E, NTF3, NTF4, NTMT1, NTN1, NTRK3, NUCB2, NUCKS1, NUCLEOLIN, NUDCD2, NUDT4, NUP153, NUP98, NXPH3, OAT, OAZ1, OCLN, OGA, OGFRL1, OGT, OLAH, OLFM2, OSER1, OSMR, OSR1, OSTM1, OTOS, OVOL1, OXCT1, P3H1, P3H3, P4HA1, P4HB, PABPC1, PABPC4, PABPN1, PAFAH1B1, PAIP1, PAIP2, PALM, PALM2AKAP2, PALS1, PAPSS1, PAQR6, PARD3B, PARD6B, PARD6G, PARP9, PAWR, PBRM1, PBX3, PBXIP1, PCDHGC3, PCF11, PCGF5, PCLO, PCMTD2, PCP4, PCYOX1, PDCD4, PDCD6IP, PDCL3, PDE4B, PDE7A, PDGFA, PDGFC, PDIA3, PDK4, PDLIM2, PDLIM3, PDLIM4, PDLIM5, PDLIM7, PDPN, PDZK1IP1, PDZRN3, PEBP1, PEG3, PELI1, PERP, PFKP, PFN1, PGF, PGK1, PGP, PGRMC2, PHACTR2, PHB1, PHLDA1, PHLDA3, PHLPP1, PHPT1, PHYHD1, PIK3CB, PIN1, PIP4P2, PJA2, PKD2, PKIB, PKN2, PKN3, PKP4, PLA2G12A, PLA2R1, PLAAT3, PLAC8, PLAUR, PLCE1, PLEKHA4, PLEKHB1, PLEKHH3, PLEKHJ1, PLET1, PLIN2, PLK2, PLK3, PLOD1, PLP2, PLPP1, PLPP2, PLPP3, PLS3, PLSCR1, PLTP, PLXDC2, PMP22, PNISR, PNKD, PNN, PNRC1, PODXL, POF1B, POGLUT1, POLR1F, POLR2C, POLR2F, POPDC2, POSTN, PPARD, PPFIBP1, PPIA, PPIF, PPL, PPM1L, PPP1CB, PPP1R12A, PPP1R14A, PPP1R15B, PPP1R2, PPP1R36, PPP1R9A, PPP2R1B, PPP2R2A, PPP2R5A, PPRC1, PRAG1, PRDX1, PRDX2, PRDX4, PRDX5, PRELP, PREX2, PRICKLE2, PRKAR2B, PRKCA, PRKRA, PRLR, PRNP, PROCR, PROS1, PRP4K, PRPF39, PRR12, PRR27, PRR7, PRRG4, PRSS22, PRSS23, PSMA7, PSMB9, PSME2, PSME4, PTBP3, PTGDS, PTGES, PTK2B, PTMA, PTMS, PTN, PTOV1, PTPN1, PTPN2, PTPRA, PTPRF, PTPRK, PTPRZ1, PUM1, PVR, PYCARD, PYGL, QSOX1, RAB11A, RAB11B, RAB11FIP1, RAB1A, RAB20, RAB25, RAB31, RAB3D, RAB7A, RAB7B, RABGEF1, RAI14, RALGDS, RANBP2, RAP1B, RAP2C, RAPSN, RARA, RARG, RASA2, RASEF, RASGRP3, RASL11A, RASSF1, RASSF3, RASSF8, RB1, RB1CC1, RBFOX2, RBM47, RBM7, RBP1, RBPMS, RCAN1, RCL1, RCN2, RCN3, RECQL, REEP3, REEP5, RELA, RELCH, RELL1, RELN, REXO2, RFLNB, RGS19, RHOB, RHOBTB3, RHOQ, RHOV, RHPN2, RIDA, RILPL1, RIOK3, RIPK1, RMDN1, RNASET2, RND1, RNF187, RNF6, RNF7, RNH1, ROBO2, ROMO1, ROR2, RPH3AL, RPIA, RPL10, RPL12, RPL14, RPL18, RPL22L1, RPL23, RPL24, RPL32, RPL36AL, RPL4, RPL5, RPL6, RPL7, RPLP0, RPLP1, RPRML, RPS5, RRAS, RRBP1, RSRP1, RSU1, RTCA, RTN3, RTN4, RUNX1, S100A10, S100A11, S100A6, SACK1H, SAMD4B, SARAF, SAT1, SBDS, SBNO2, SCAMP2, SCAND1, SCARB1, SCARB2, SCD5, SCG5, SCNN1B, SCNN1G, SCOC, SDC1, SDC2, SDC4, SDCBP, SDHA, SDHAF1, SDHAF2, SDHB, SDHD, SEC62, SECISBP2L, SEMA3A, SEMA4A, SEMA5A, SEMA6D, SERINC5, SERP1, SERPINB5, SERPINB9, SERPINE2, SERPING1, SERPINH1, SERTAD1, SERTAD4, SESN2, SESN3, SESTD1, SF1, SF3B1, SF3B2, SFN, SFR1, SFRP1, SFRP2, SFSWAP, SFT2D2, SGCG, SGK1, SGPP1, SH2D4A, SH3BP2, SH3D19, SH3GLB1, SHANK2, SHKBP1, SHROOM3, SHTN1, SKI, SKIL, SKP1, SLBP, SLC10A1, SLC12A2, SLC14A1, SLC1A1, SLC20A1, SLC25A25, SLC25A4, SLC27A3, SLC30A1, SLC30A4, SLC35B1, SLC37A3, SLC39A10, SLC3A2, SLC43A2, SLC44A1, SLC4A4, SLC5A8, SLC66A2, SLC6A14, SLC7A11, SLC7A5, SLC7A6OS, SLC8A1, SLIT3, SLK, SMAD1, SMAD7, SMAGP, SMAP1, SMARCA1, SMARCA2, SMARCA5, SMARCC2, SMARCD1, SMARCE1, SMC1A, SMC2, SMCO4, SMIM15, SMIM22, SMOX, SMTN, SNAI2, SNAPIN, SND1, SNORC, SNRNP27, SNRNP70, SNRPD2, SNRPF, SOBP, SOCS1, SOCS3, SOD2, SON, SORBS1, SORT1, SOSTDC1, SOX10, SOX8, SPAG9, SPARC, SPART, SPATA13, SPATS2L, SPCS1, SPECC1, SPEG, SPINT1, SPINT2, SPOP, SPRED1, SPRY1, SPRY2, SPTBN1, SPTY2D1, SQSTM1, SRC, SREBF1, SRGN, SRP14, SRP19, SRPX, SRRM2, SRSF11, SRSF2, SRSF5, SRSF6, SS18, SSBP3, SSPN, ST14, ST3GAL4, ST6GALNAC2, STARD10, STAT3, STEAP2, STEAP4, STK39, STK4, STK40, STMN1, STOM, STRBP, STRN3, STX3, STXBP3, STXBP6, SUCLG1, SVBP, SVIL, SYNM, SYNPO2, TACC1, TACC2, TACSTD2, TADA2B, TAF10, TAF1D, TAF3, TAF7, TAFA5, TAGLN, TAGLN2, TALDO1, TANC2, TAOK3, TAPBP, TARDBP, TARS1, TASP1, TAX1BP1, TBC1D9, TC2N, TCEAL1, TCEAL9, TCERG1, TDRP, TEC, TENT4A, TEP1, TET2, TF, TFAP2C, TFRC, TGFB1I1, TGFB2, TGFB3, TGFBR3, TGIF1, TGM2, THBS1, THRSP, TIMM13, TIMP1, TIMP2, TINAGL1, TJP2, TLN1, TLN2, TLR3, TM4SF1, TM9SF4, TMA7, TMBIM1, TMC4, TMCC3, TMED10, TMED5, TMED9, TMEM123, TMEM141, TMEM14C, TMEM150C, TMEM176A, TMEM200A, TMEM200C, TMEM229A, TMEM254, TMEM263, TMEM47, TMEM50B, TMEM87B, TMOD3, TMPRSS2, TMPRSS4, TMSB10, TMSB4X, TNFAIP8, TNFRSF11A, TNFRSF11B, TNFRSF12A, TNFRSF21, TNFSF10, TNFSF12, TNS3, TOB1, TOLLIP, TOMM20, TOP1, TOR1AIP1, TP53, TP53BP2, TP63, TP73, TPD52, TPD52L1, TPM1, TPM2, TPM3, TPM4, TPRG1L, TRA2A, TRAM1, TRIB1, TRIB3, TRIL, TRIM2, TRIM29, TRIM47, TRIOBP, TRIP11, TRPC3, TRPS1, TSHZ2, TSNAX, TSPAN12, TSPAN2, TSPAN3, TSPAN7, TSPO, TSR1, TTC1, TTC28, TTC33, TUBA1A, TUBA1B, TUBA1C, TUBA4A, TUBB, TUBB2A, TUBB4B, TUBB6, TUBG1, TWF1, TWSG1, TXN2, TXNDC17, TXNIP, TXNL1, TXNRD1, U2AF1, UACA, UAP1, UBC, UBE2D1, UBE2D3, UBE2Q1, UBLCP1, UBTF, UCP2, UFM1, UGT1A1, UPK1B, UQCR10, UQCR11, UQCRH, UQCRQ, URI1, USP1, USP10, USP16, USP24, USP32, USP37, USP46, USP54, USP6NL, UTP3, VASN, VAV3, VCAN, VCF1, VCL, VDAC2, VEGFA, VIM, VMP1, VPS13A, VPS13C, VPS29, VPS36, VPS37B, VPS4B, VSIR, VTCN1, VWA1, WAPL, WDFY2, WDR26, WDR43, WEE1, WFDC2, WIF1, WIPF1, WLS, WNT5B, WNT6, XBP1, XDH, YAF2, YBX3, YPEL3, YRDC, YTHDC1, YTHDF1, YWHAE, YWHAH, YWHAZ, ZBED3, ZBTB20, ZBTB21, ZBTB43, ZBTB8A, ZC2HC1A, ZC3H12A, ZC3H7A, ZFAND2A, ZFAND5, ZFC3H1, ZFP36, ZFP36L2, ZFP57, ZFYVE27, ZMIZ1, ZMYM5, ZNF106, ZNF148, ZNF260, ZNF292, ZNF296
